Paper: PMC5322272
Gene lists read by software from the paper's tables and supplementary files (Rummagene). Names were converted to human gene symbols, whatever the organism studied; row order is not kept.

Column: mp2016244a.nxml--Symbol
Caption: and CYB561D1 at chromosome 1p13.3 were significantly associated with cognitive function after Bonferroni correction (**Table 2**)  Results of gene analysis (top 20 genes)WNT3PLEKHM1TP53ARHGAP27CYB561D1WRAP53ATXN7L2PSMA5NSFSORT1SYPL2CFAP99KANSL1STHSPPL2CSP140LLRRC37AMAPTCRHR1PCDH15
Genes (20): ARHGAP27, ATXN7L2, CFAP99, CRHR1, CYB561D1, KANSL1, LRRC37A, MAPT, NSF, PCDH15, PLEKHM1, PSMA5, SORT1, SP140L, SPPL2C, STH, SYPL2, TP53, WNT3, WRAP53

Column: mp2016244x2.xlsx-Table_S3-Unnamed_3
Caption: Click here for additional data file
Genes (38): ABCG1, AKAP6, APOC1, BRWD1, BSN, CADM2, CDKAL1, CTNNA2, ERBB3, FHIT, GFAP, HMGN1, HSF5, IKZF4, IP6K2, LRRC8D, MTMR4, MYH11, NECTIN2, NICN1, NRG1, NT5DC2, PCDH17, PPM1E, PSMD14, PSMG1, RAB5B, RAD51C, RHOA, RNF43, RPS26, SEPTIN4, SKA2, STAB1, SUOX, TEX14, TOMM40, TRIM37
